Paper: PMC9424319
Gene lists read by software from the paper's tables and supplementary files (Rummagene). Names were converted to human gene symbols, whatever the organism studied; row order is not kept.

Column: 41523_2022_Article_474.nxml--ET-9_signature
Caption: to have lesser false associations, as it was reported that even random signatures of **1**  The list of genes in the ET-9 signatureADGRG1 (GPR56)FIBCD1GDPD5SUSD2CACNG4CX3CL1IGFBP5MAP6CCDC69
Genes (8): CACNG4 CCDC69 CX3CL1 FIBCD1 GDPD5 IGFBP5 MAP6 SUSD2
